Paper: PMC8942954
Source: Rummagene, which extracts columns of genes from supplementary tables. Genes are given as human symbols even where the study used another organism, and not in the table's order.

Column: 12015_2021_Article_10155.nxml--Gene
Caption: So far, 59**1**  Proteins detected in human AT-MSC-EVs in alphabetical orderPRKAA1MMP2ADAMTS1ADAMTS2ADAMTS4ADAMTS17ADAMTS18ADAMTS19FIBPTNK2ACVR1BACVR2BAPCADGRB1ADGRE5CD38AGRPALPPORM1SERPINA1A1BGAFPLALBAANPEPAREGANGPT1TEKANGPT4ANGPTL1ANGPTL2ANGPTL7PLG–ANXA5ANXA7SLPIAPLNRAPOA4APOBAPOC1APOC2APOEAPOMBAXARTNASPHBCAMBNIP2B2MCNDP1DEFB1DEFB4APOMCBMPERBMP1BMP3BMP4BMP5BMP6BMP7BMP8BBMPR1ABMPR1BBMPR2BDNFST6GALNAC (partly synthesized by)CDH1CDH2CDH5CDH11CDH13CDHR2CDHR5CALB1CALCACALRCLSTN1CPN2CEACAM7CASP3CASP8CTSBCTSDCCR1CCR2CCR3CCR4CCR5CCR6CCR7CCR9CCL1CCL2CCL3CCL4CCL5CCL7CCL8CCL13CCL14CCL16CCL18CCL19CCL21CCL22CCL26CCL27CCL28ALCAMCD27CD44CD59CD63TRIP10CDC42CER1CPCHI3L1CHRDL2CNTFRCNTFCLUF13A1F13BCOL1A1COL3A1COL4A1COL5A1COL6A1COL7A1COL12A1COL15A1COL1A2COL4A2COL5A2COL6A2COL6A3MMP13C2C3C5CFHR2HSD11B1SERPINA6INSCRPCKBCREBBPCFC1CXCR6CXCL2CXCL5CXCL9CXCL10CXCL11CXCL16CDKN1ACSTAIL2RGBMXCRTAMCTLA4DAND5DCNDMP1DCDDKK1DKK3DKK4DDR2DCBLD2EML2EDAENPP2EDIL3EEF1A1EEF2GDF1ENGCOL18A1ESAMEDNRACCL11EPHA4EPHA6EPHA8EPHB4EGFREPS15L1EPCAMEPOEPORSELEEVI5LFADDFABP5FTLFETUBFGL1FGAFGF2FGF4FGF5FGF6FGF8FGF10FGF11FGF12FGF13FGF16FGF17FGF18FGF20FGF21FGFR1FGFR3FGFR4FGFBP1FN1FLG2FSTFSTL3FOXN3FZD1FZD3FZD6FZD7ALDOAALDOBALDOCFURINGALCLCLGALS3F2ZGLP1GFRA3GMNNGDNFGPX1GPX3GAPDHPYGBCGAGPC3GPC5CSF3CSF2RACSF2GZMAGREM1GADD45AGRB2GDF2GDF3GDF5MSTNGDF9GDF11GNG12GNA13HPCCHCR1HSPH1HSPB1_HUMANHGFACMETMST1HGSHAMPH4C1CD74NANOGHRNRINHBAINHBBINHBCINSRIDEIGF1RIGF1IGFBP1IGFBP3IGFBP4IGFBP5IGFBP7IGFALSITGA1ITGA2ITGA3ITGA4ITGA5ITGA6ITGA7ITGA10ITGA11ITGAMITGAVITGB1ITGB1BP1ITGB3ITGB5ILKITIH2ICAM1ICAM2IFNB1IFNGIFNL1IFNL2IRF6IL1AIL1BIL1F10IL1RAPL1IL1R1IL1R2IL1RL1IL1RL2IL2IL2RAIL2RBIL4IL5IL6IL7IL7RCXCL8IL9IL10IL10RAIL11IL12AIL12BIL13RA1IL13RA2IL13IL15IL17RBIL17RCIL17AIL17CIL19IL20RAIL21RIL21IL23RIL23AIL24IL27IL36GIL36RNMMP1IAPPJAM3JAMLKLK2KLK11KRT19KREMEN1KREMEN2MFGE8LTFGLO1LAMA1LAMA2LAMA4LAMA5LAMB1LAMB2LAMC1LTBP1LAYNLRG1CD47LBPLDHAFCER2LDLRLRP6SELLLHCGRLAG3LTALTBSCARB2LAMP2MIFSCGB2A2KITMMP7MMP9MMP14MMP19MMP20MMP24MATKTIMP2TIMP3MICAMTUS1MAPK1MAPK3CD14MSX1MUC1MUC16MADCAM1MUSKMYDGFNPPBCD244MMENTN1NTNG2NCAM1CHL1NRG1NRG2NRG3NF1NEUROD1NPTX1NPYVGFSERPINI1NRTNMMP8PPBPTYK2NME1HCRTR1CD200PTX3PYYPOSTNPIK3R2PGK1PKP1SERPING1PECAM1CD36PDGFDPDGFRAPDGFRBPDGFBUBBPPARGBTCEGFPGRGCGGRNHBEGFPROK1PCSK1NPTGDR2AMBPFAM3BS100A6S100A8S100A10S100A12WNT5AWNT5BWLSFAT1FAT4PCDHGC3PCDH7PCDH9PCDH18RETSELPRRASRRAS2ERBB2ERBB4RIPK1FLT3PTPRDRIPOR1ARHGAP1ARHGEF1ARHGEF7ROCK1ROCK2RHOBRND3RHOGRIOX2CD163SOSTSFRP1SAA1FRZBSFRP4CDC42BPACDC42BPBTFSHBGSIGLEC5SIGLEC9SCUBE3CD24SRGAP1SRGAP2SLC2A1SLC2A2SLC2A3SLC2A5GH1SHHSPARCS1PR1CXCL12MMP10MMP11SMARCE1TGFB5TGFBR2TXNIPTHPOTHBS1THBS2TPOTSHBCD80TLR2TLR4PODXLSOX2TAF4TFRCTGFATGFBR3TGFB1TGFB3TGFBIRHOATRPM7TREM1TNNC1TNFSF10TNFSF11TNFSF13TNFSF15TNFSF4FASLGTNFRSF8TNFRSF10ATNFRSF10BTNFRSF11BTNFRSF13BTNFRSF13CTNFRSF6BTNFRSF14TNFRSF17TNFRSF19TNFRSF25EDA2RTRADDTNFABL1BTKFERFRKFYNHCKITKLCKLYNTIE1AXLTECTXKZAP70PLAURVEGFAVEGFCVEGFDFLT1KDRFLT4VCLGCVTNWFIKKN1IL1RAPL2
Genes (585): A1BG, ABL1, ACVR1B, ACVR2B, ADAMTS1, ADAMTS17, ADAMTS18, ADAMTS19, ADAMTS2, ADAMTS4, ADGRB1, ADGRE5, AFP, AGRP, ALCAM, ALDOA, ALDOB, ALDOC, ALPP, AMBP, ANGPT1, ANGPT4, ANGPTL1, ANGPTL2, ANGPTL7, ANPEP, ANXA5, ANXA7, APC, APLNR, APOA4, APOB, APOC1, APOC2, APOE, APOM, AREG, ARHGAP1, ARHGEF1, ARHGEF7, ARTN, ASPH, AXL, B2M, BAX, BCAM, BDNF, BMP1, BMP3, BMP4, BMP5, BMP6, BMP7, BMP8B, BMPER, BMPR1A, BMPR1B, BMPR2, BMX, BNIP2, BTC, BTK, C2, C3, C5, CALB1, CALCA, CALR, CASP3, CASP8, CCHCR1, CCL1, CCL11, CCL13, CCL14, CCL16, CCL18, CCL19, CCL2, CCL21, CCL22, CCL26, CCL27, CCL28, CCL3, CCL4, CCL5, CCL7, CCL8, CCR1, CCR2, CCR3, CCR4, CCR5, CCR6, CCR7, CCR9, CD14, CD163, CD200, CD24, CD244, CD27, CD36, CD38, CD44, CD47, CD59, CD63, CD74, CD80, CDC42, CDC42BPA, CDC42BPB, CDH1, CDH11, CDH13, CDH2, CDH5, CDHR2, CDHR5, CDKN1A, CEACAM7, CER1, CFC1, CFHR2, CGA, CHI3L1, CHL1, CHRDL2, CKB, CLC, CLSTN1, CLU, CNDP1, CNTF, CNTFR, COL12A1, COL15A1, COL18A1, COL1A1, COL1A2, COL3A1, COL4A1, COL4A2, COL5A1, COL5A2, COL6A1, COL6A2, COL6A3, COL7A1, CP, CPN2, CREBBP, CRP, CRTAM, CSF2, CSF2RA, CSF3, CSTA, CTLA4, CTSB, CTSD, CXCL10, CXCL11, CXCL12, CXCL16, CXCL2, CXCL5, CXCL8, CXCL9, CXCR6, DAND5, DCBLD2, DCD, DCN, DDR2, DEFB1, DEFB4A, DKK1, DKK3, DKK4, DMP1, EDA, EDA2R, EDIL3, EDNRA, EEF1A1, EEF2, EGF, EGFR, EML2, ENG, ENPP2, EPCAM, EPHA4, EPHA6, EPHA8, EPHB4, EPO, EPOR, EPS15L1, ERBB2, ERBB4, ESAM, EVI5L, F13A1, F13B, F2, FABP5, FADD, FAM3B, FASLG, FAT1, FAT4, FCER2, FER, FETUB, FGA, FGF10, FGF11, FGF12, FGF13, FGF16, FGF17, FGF18, FGF2, FGF20, FGF21, FGF4, FGF5, FGF6, FGF8, FGFBP1, FGFR1, FGFR3, FGFR4, FGL1, FIBP, FLG2, FLT1, FLT3, FLT4, FN1, FOXN3, FRK, FRZB, FST, FSTL3, FTL, FURIN, FYN, FZD1, FZD3, FZD6, FZD7, GADD45A, GAL, GAPDH, GC, GCG, GDF1, GDF11, GDF2, GDF3, GDF5, GDF9, GDNF, GFRA3, GH1, GLO1, GMNN, GNA13, GNG12, GPC3, GPC5, GPX1, GPX3, GRB2, GREM1, GRN, GZMA, H4C1, HAMP, HBEGF, HCK, HCRTR1, HGFAC, HGS, HP, HRNR, HSD11B1, HSPH1, IAPP, ICAM1, ICAM2, IDE, IFNB1, IFNG, IFNL1, IFNL2, IGF1, IGF1R, IGFALS, IGFBP1, IGFBP3, IGFBP4, IGFBP5, IGFBP7, IL10, IL10RA, IL11, IL12A, IL12B, IL13, IL13RA1, IL13RA2, IL15, IL17A, IL17C, IL17RB, IL17RC, IL19, IL1A, IL1B, IL1R1, IL1R2, IL1RAPL1, IL1RAPL2, IL2, IL20RA, IL21, IL21R, IL23A, IL23R, IL24, IL27, IL2RA, IL2RB, IL2RG, IL33R, IL36G, IL36R, IL36RN, IL38, IL4, IL5, IL6, IL7, IL7R, IL9, ILK, INHBA, INHBB, INHBC, INS, INSR, IRF6, ITGA1, ITGA10, ITGA11, ITGA2, ITGA3, ITGA4, ITGA5, ITGA6, ITGA7, ITGAM, ITGAV, ITGB1, ITGB1BP1, ITGB3, ITGB5, ITIH2, ITK, JAM3, JAML, KDR, KIT, KLK11, KLK2, KREMEN1, KREMEN2, KRT19, LAG3, LALBA, LAMA1, LAMA2, LAMA4, LAMA5, LAMB1, LAMB2, LAMC1, LAMP2, LAYN, LBP, LCK, LDHA, LDLR, LGALS3, LHCGR, LRG1, LRP6, LTA, LTB, LTBP1, LTF, LYN, MADCAM1, MAPK1, MAPK3, MATK, MET, MFGE8, MICA, MIF, MME, MMP1, MMP10, MMP11, MMP13, MMP14, MMP19, MMP2, MMP20, MMP24, MMP7, MMP8, MMP9, MST1, MSTN, MSX1, MTUS1, MUC1, MUC16, MUSK, MYDGF, NANOG, NCAM1, NEUROD1, NF1, NME1, NPPB, NPTX1, NPY, NRG1, NRG2, NRG3, NRTN, NTN1, NTNG2, ORM1, PCDH18, PCDH7, PCDH9, PCDHGC3, PCSK1N, PDGFB, PDGFD, PDGFRA, PDGFRB, PECAM1, PGK1, PGR, PIK3R2, PKP1, PLAUR, PLG, PODXL, POMC, POSTN, PPARG, PPBP, PRKAA1, PROK1, PTGDR2, PTPRD, PTX3, PYGB, PYY, RET, RHOA, RHOB, RHOG, RIOX2, RIPK1, RIPOR1, RND3, ROCK1, ROCK2, RRAS, RRAS2, S100A10, S100A12, S100A6, S100A8, S1PR1, SAA1, SCARB2, SCGB2A2, SCUBE3, SELE, SELL, SELP, SERPINA1, SERPINA6, SERPING1, SERPINI1, SFRP1, SFRP4, SHBG, SHH, SIGLEC5, SIGLEC9, SLC2A1, SLC2A2, SLC2A3, SLC2A5, SLPI, SMARCE1, SOST, SOX2, SPARC, SRGAP1, SRGAP2, TAF4, TEC, TEK, TF, TFRC, TGFA, TGFB1, TGFB3, TGFBI, TGFBR2, TGFBR3, THBS1, THBS2, THPO, TIE1, TIMP2, TIMP3, TLR2, TLR4, TNF, TNFRSF10A, TNFRSF10B, TNFRSF11B, TNFRSF13B, TNFRSF13C, TNFRSF14, TNFRSF17, TNFRSF19, TNFRSF25, TNFRSF6B, TNFRSF8, TNFSF10, TNFSF11, TNFSF13, TNFSF15, TNFSF4, TNK2, TNNC1, TPO, TRADD, TREM1, TRIP10, TRPM7, TSHB, TXK, TXNIP, TYK2, UBB, VCL, VEGFA, VEGFC, VEGFD, VGF, VTN, WFIKKN1, WLS, WNT5A, WNT5B, ZAP70, ZGLP1
